Paper: PMC11607321
Gene lists read by software from the paper's tables and supplementary files (Rummagene). Names were converted to human gene symbols, whatever the organism studied; row order is not kept.

Column: 41467_2024_54771_MOESM6_ESM.xlsx-copynumber-Unnamed_0
Genes (777): ARNT, KCNJ5, CHCHD7, ENPEP, TMEM127, CCND2, GPC3, NSD3, MSH2, ELL, USP44, FCRL4, LEF1, FOXO3, ZCRB1, PDGFRA, DOT1L, SDHA, RBM39, TPR, SETD1B, KDR, NXF1, TMPRSS2, RASA2, KLK2, FAT2, CDH1, IL2, RBFOX1, U2AF1, RUNX1T1, DDX10, SFRP4, SIX1, GNA13, NFATC2, PREX2, MAX, GLI1, HNRNPA2B1, STK11, MAP2K4, PCMTD1, CTCF, PRKACA, PALB2, CD79A, NF2, TERT, FBN2, TAL1, ZFP36L1, NTRK3, FGD5, OLIG2, ATIC, MARK2, DDB2, AFF1, CDKN2C, SLC34A2, PRDM2, BCL6, ATG7, MLLT6, SDC4, PPP2R1A, RBM38, SIRPA, COL1A1, TCIRG1, MAP2K2, ATM, H3C2, PLAG1, PRCC, TCF4, SETBP1, LMO2, WT1, CUX1, TFAP4, BARD1, NCOR2, DEK, CRTC3, MAML2, RAF1, EWSR1, KDM3B, P2RY8, NT5C3A, KLF5, RASA1, CBLC, RBM10, TLX3, VHL, NPM1, FBLN1, RGS7, FLI1, CANT1, ATR, ETV6, SMAD4, IDH1, TBL1XR1, FH, REL, MET, PTPRT, SATB1, JAK3, ACKR3, ELF3, BAX, BCL11B, IL6ST, GOLGA5, MLF1, POLD1, GMPS, EIF4A2, SBDS, LASP1, FAT3, ZNF780A, KTN1, BLM, GOPC, FGFR1, RECQL4, IRAK1, CDK12, SMC1A, AKT2, CLTCL1, CDC73, EGR2, TEC, TGIF1, CACNA1D, ERCC4, TFE3, TRIP11, ERG, NSD2, FLT4, DUSP16, MB21D2, ABL1, ZNF165, CNBP, ERBB2, SMO, BIRC6, MDM2, IKZF3, GPHN, CHD2, ETNK1, SFPQ, RHOA, SUSD2, MAP3K1, PPARG, SDHAF2, PBRM1, CREB3L2, ING1, IRS4, MSH6, MYD88, SDHD, RHPN2, ZBTB7B, FBXO11, ZNF208, ACVR1, STAG2, RHOH, EP300, AJUBA, U2AF2, LYL1, GNAS, MYB, RSPO2, TRAF3, TNFRSF14, MAFB, BCORL1, NPEPPS, DDR2, WDCP, ERBB4, NFKBIE, PIK3CA, IDH2, ID3, GNAI2, ROS1, ALK, PCM1, AKT1, ZNF814, CRLF2, PTEN, FGFR4, PIK3CB, MAF, TNFAIP3, NF1, RB1, NBEA, FES, SRC, RSPH10B2, CNTRL, SMARCE1, KDM6A, PTPRK, TRIM49C, BCL10, PER1, PBX1, AFF4, ESRRA, KEAP1, BMPR1A, BIRC3, DHX9, JAK1, RRAS2, SLC45A3, RGPD3, CCR7, H4C9, TBX3, ZEB1, SMAD2, FSTL3, ZFHX3, RUNX1, NAB2, POLQ, ARID1A, USP6, FOXP1, BMPR2, SUFU, CYSLTR2, TCF12, NCOA2, ZNF331, HSP90AA1, LY75-CD302, CHD4, WDR45, FAT1, CAMTA1, HSPG2, PEG3, DNAJB1, IL7R, SPOP, TFEB, PAFAH1B2, KDM5C, CDX2, TNC, HOXA9, KMT2B, MITF, TRIM24, BRCA2, ZNF384, FLT3, PRR14, MLLT3, MDM4, PAX8, HOOK3, BCLAF1, BTG1, RBM15, MYO5A, PAX3, PTPRD, AFF3, POU2AF1, TPM3, TAF15, LPAR4, ARHGEF12, LPP, MYCN, STRN, DIS3, ZXDB, ZFX, RABEP1, PTK6, HOXD11, BRD7, MCM3AP, NR4A3, LRIG3, CDKN1A, LCK, TET1, ELN, ITK, CBLB, FAT4, ARHGAP35, POU2F2, MAP2, HERC2, EXT1, TP53, NKX2-1, AXIN2, EPHA3, MTCP1, FOXA1, CCDC6, EHD2, PCBP1, LDB1, HMGA2, RAC1, LATS2, CR1, SEPTIN9, HIF1A, MLLT11, FAS, RARA, SPEN, LATS1, CBFA2T3, RSPO3, LOX, PTPRC, USP9X, BCL11A, WIF1, IRF4, NRG1, FANCF, NRP1, BUB1B, FANCA, AXIN1, VAV1, GATA3, SP140, KLF6, FBXW7, STAT5B, PARP4, PTPN6, PRRX1, PRKAR1A, PRKCB, PAX5, ATF7IP, CIITA, ZNF680, RIPK1, ZBTB20, PTMA, CYLD, UBR5, XPC, WNK2, CSF3R, DDX6, PHF6, EBF1, SYK, PAX7, EFTUD2, PPP3CA, KAT6A, MAP3K13, LTB, SETD2, SRGAP3, QKI, PRDM16, CARS1, MYH11, ABL2, DDIT3, PRKD2, SOX2, ARHGEF10L, MYC, EPHA2, CPEB3, EIF1AX, NBN, TRRAP, ABI1, DNMT3A, FUBP1, ZNF626, EGFR, CASZ1, TRIM27, BCL9, NUP98, LMO1, HMGA1, FOXO1, HOXC11, TSHR, NUTM2B, MLLT1, NFE2L2, ASXL2, RPL5, XPA, ABCB1, CDKN1B, KDM5A, SOS1, KLHL6, RGL3, IRF1, KIFC1, SMAD3, MECOM, BTK, EPHA7, ARAF, MSN, NUTM1, MEN1, CDK6, RPS6KA3, FOXO4, NOTCH1, CDKN2A, ATRX, SSX1, CCND3, SDHC, MAP2K1, GTF2I, KMT2A, PHOX2B, ETV5, PMS2, CTNNB1, PRF1, MUTYH, HLA-B, ERBB3, APOBEC3B, TFG, ZRSR2, GNA11, HLA-A, FN1, PDE4DIP, ARID1B, CCNE1, EZR, DICER1, WAS, KMT2D, CMTR2, LIFR, LMNA, POT1, JUN, PPT2, TSC1, KLF4, RXRA, H3-3A, UBE2A, PRKCD, ZNF429, MLH1, AFDN, HEY1, AKT3, MALT1, MED12, NIPBL, MYH9, APC, SMARCB1, RRAGC, POU5F1, MPL, TLX1, NCOA4, PPM1D, CARD11, BCL7A, STIL, RET, ZNF721, ARHGEF10, BRD3, DCC, BRCA1, SMARCA1, ATP2B3, TET2, NFIB, NTRK1, ARID2, KIF5B, DAXX, FANCD2, TCL1A, GAS7, EZH2, RPL22, NRK, POLE, LRP1B, NFKBIA, DDX3X, PIM1, CLIP1, ETV1, MRTFA, PDGFB, CD79B, RMI2, BCL9L, LZTR1, TLL1, RPN1, TCF3, ELK4, EPAS1, EPS15, FGFR2, FANCG, EML4, SDHB, BCR, CREB3L1, ERCC5, ERCC2, HRAS, SS18, GNAQ, CLTC, MSI2, CREBBP, NSD1, IFNGR1, FGFR3, WWTR1, NRAS, SMARCA4, UGT2B17, NIN, KLHL36, CBL, FAM186A, SF3B1, DTX1, SS18L1, SFMBT2, KEL, PDPR, FIP1L1, AMER1, ASXL1, WRN, SETDB1, RANBP2, TRAF7, CUL3, KRAS, PPFIBP1, SOX21, SIN3A, PICALM, JAK2, DDX5, CALR, RELA, HOXA13, FAM135B, CEP43, STAT6, IFNAR1, MYCL, PCDH17, NONO, ATP1A1, HGF, PTPN13, NOTCH2, ERC1, SET, CRNKL1, ZMYM2, PIK3R1, ACSL3, ARHGAP5, CDK4, IKBKB, BCL3, FHIT, MN1, KMT2C, TOP1, NEFH, KAT6B, CREB1, CHEK2, FUS, FOXD4L1, PAK2, FAM174B, BAP1, HOXC13, CD74, GATA1, NKTR, TGFBR2, YWHAE, SUZ12, WNK4, ATF1, NFKB2, HTRA2, CCND1, SOX9, INO80, FOXL2, PDCD1LG2, RALGDS, MLLT10, DNM2, SRSF3, PML, HOXA11, DGCR8, CASP8, RAP1GDS1, HLF, XPO1, EXT2, MAPK1, CIC, CD274, KIT, ASPSCR1, BRAF, RBFOX2, SSX2, ERCC3, RNF213, FOXA2, TENT5C, MAP2K7, MUC1, HSP90AB1, PABPC1, GATA2, SRSF2, TOP2A, EIF3E, DAZAP1, TAL2, TPM4, BRD4, PTCH1, BRIP1, RNF43, MTOR, SND1, COL2A1, CYP2C8, ZNF148, KDSR, CD58, PTPN14, DCAF12L2, TNFRSF17, BCL2L12, ZNF93, NUTM2D, RPL10, TP63, RPS3A, STAT3, IL21R, HIP1, FANCC, BCOR, ALB, NUMA1, HOXD13, NCOA1, H3-3B, DROSHA, DCTN1, NUP214, MGA, SH2B3, NCOR1, GRIN2A, ZNF521, CXCR4, USP8, NPRL2, PSIP1, CEBPA, UBE2D2, SOCS1, CCNB1IP1, CBFB, RAD21, KNL1, PATZ1, SALL4, SOX17, SOHLH2, CNOT3, RNF6, ARHGAP26, PTPN11, ETV4, IKZF1, PLCB4, TCF7L2, RAD51B, SH3GL1, NT5C2, FANCE, CRTC1, CDH10, FCGR2B, NDRG1, HNF1A, ESR1, ELF4, PDGFRB, PTPRB, PRDM1, ZNRF3, MEF2B, CDH11, TSC2, MYOD1, HERPUD1, SGK1, SSX4, B2M, PLCG1, TCEA1, SMARCD1, AR, BCL2, FLCN, ZBTB16, DCSTAMP, TRIM33, ACVR2A, PPP6C, FEV

Column: 41467_2024_54771_MOESM10_ESM.xlsx-Sheet1-y_id
Genes (411): DOCK2, HERPUD1, FGFR2, FGFR4, ACOX1, JAK3, MYH14, KCNS3, HAND2, VPS36, HTR2B, MUS81, HYCC2, MYRF, RBPJ, ALDH18A1, PAX8, CCNE1, RBBP7, IRF8, MEF2D, TCAP, GREB1L, NMNAT1, UBE2Z, DDX19A, TRAF5, KIF5A, TFAP2A, PPM1D, FKBP9, WLS, BCL2, EBF1, CEBPA, ATP6V0E1, IRS4, LTBR, DHX9, MITF, SATB2, CAPZA2, ALAD, CWF19L1, SEC23A, TUBB4B, MRGPRD, WSB2, ADAM29, STAMBP, ZNFX1, NFATC2, CCND2, DMXL1, PPM1G, ZFPM1, TIMM10B, TP63, HDAC1, TMEM164, SRPK1, SATB1, CCDC51, CHML, ABCD1, PRPS1, PIP4K2C, WNT7B, PEX6, MPL, CDX2, ERBB3, AKT1, FOXA2, UBE2J2, ELF5, XPR1, SEC23IP, P2RY6, GRHL2, MAP3K2, BAMBI, SLC39A6, SREBF2, GLI1, NR5A2, HNF1B, BEST3, GJC1, GATA4, SH3GL1, DUSP1, QRFP, HNF1A, CCER1, LHX3, RUNX2, HDAC7, HMGA2, LHX1, SC5D, SEC23B, OTX2, POU2AF3, TRADD, WRN, MAP2K1, MEIS2, POU2F3, RUNX1, SKIC2, TRPS1, FAM50B, GNAI2, PRDX1, PDHX, MYOD1, CHM, GFI1, UXS1, AP1B1, SLC25A37, IRF4, ANKIB1, TBX2, NFKB1, CDH11, ARHGAP1, ERBB2, WT1, HOXB13, DUSP4, CTNNB1, GAB1, CD79A, LIF, KLF4, DLL1, PRPS2, ASZ1, XIAP, DOCK5, RPL22L1, PROX1, MTSS1, SMAD7, SNAI2, HNF4G, SOX1, TBC1D20, NUTM1, ZNF296, HIC2, MAF, FLT3, LYL1, MSMO1, TCF3, STAG1, ACSL4, FGF19, NFKBIZ, MYOG, KRAS, ALG10, REL, ISL1, ABL1, PRDM1, IL6ST, HDAC2, NFIB, FGFR3, INTS6L, SPI1, PIK3CB, C7orf25, SHKBP1, PAX7, ELF3, ZER1, NDRG3, MOGAT2, MYCN, MCEMP1, C6orf136, ATOH1, AR, GATA1, CYB5A, SAR1A, RAC2, FLI1, ITGA3, BMI1, PRSS23, ADIPOR2, PTDSS2, IKZF2, MEF2B, DNAI7, SLC35A1, SLC5A3, PAAF1, SQLE, EGFR, PIK3R5, SREBF1, ITGB3, PIM2, ADPGK, FANCM, MMP27, FITM2, GATA2, FOXF1, IRS1, FLVCR1, SLC7A4, EGLN3, LDB1, GNE, SYK, ALK, B4GALNT1, RUNX1T1, ETV6, PEA15, ESR1, IKBKG, PAX5, SMARCA2, NYAP1, HRAS, CAND2, SOX2, STAT5B, PTPN2, TFAP2B, MECOM, CTDSP2, FZD5, DIS3L, MAB21L1, PTPN7, CCND3, KLHL38, SOX7, TSPAN31, GATA3, PPARG, SMARCAL1, GCLC, LDLRAP1, PDGFRA, LMO2, SPDEF, SCFD2, BCR, IL13RA1, KIF18B, LRRC3C, MIEN1, TYW2, ZEB2, MEF2C, SACK1D, RHOH, CTSZ, KIDINS220, TLX2, INSM1, NEUROD2, PSMD10, LRP8, TIMM17A, KLF5, OXSR1, BCL6, NEDD4L, MTX2, TLE4, SCLY, ENO2, PEDS1, TMED7, PAX9, SOX3, EIF2AK4, CTBP1, TCF7L2, ERMP1, AGR2, REEP4, CSTF2, POU2AF2, IKZF1, NKX2-1, LMNA, CREM, CUL4B, PIERCE2, TRUB1, FERMT1, SOX10, MYB, BATF3, FOXA1, ZNF572, IRAK2, AKT2, ARID1B, ITSN2, EXOC6, ITPA, FDFT1, PAX3, DENND4C, RRAS2, CAV1, WNT2, LIG1, VPS4A, ACACB, KCND2, SOX11, AGPAT1, GAB2, PRKCI, HK1, GMDS, LMNTD1, RELB, ZBTB38, TTC7A, PHOX2A, MTRFR, CD19, CD46, IL4R, TFAP2C, PARD6B, EXTL3, BRAF, CYB561A3, VPS4B, MET, GSDMB, ODAD2, BATF, IL2RG, MAP2K2, KLB, USP18, ARFGEF2, NFE2L2, CTTNBP2, FOXC2, FJX1, PIK3CD, SOS1, CD44, ZBTB18, EME1, STAT3, ISG15, UBR1, RAF1, POU2AF1, FOXP4, RPS6KA1, GSR, NCOA4, MYF5, TTC32, ERG, ATP6V0A2, SLF1, NEIL2, NEUROD1, SKIC3, TNFSF10, TRIM8, PUM3, EDF1, PTGER4, JAK2, ZNF691, UBE2F, CCDC3, DDX39A, FGFR1, TYRP1, TNPO2, NFKB2, SLC1A2, NRAS, SIAH2, ECHS1, IL27RA, ASCL1, CSF3, MYCL, MAPK1, STAT6, AVIL, RASGRP3, CSF2RB, JUP, IGF2BP1, MDM4
